Paper: PMC12400980
Gene lists read by software from the paper's tables and supplementary files (Rummagene). Names were converted to human gene symbols, whatever the organism studied; row order is not kept.

Column: tvst-14-8-42.nxml-Table_1-Primer_Name
Genes (5): BCKDHB, GFAP, GPX8, MSRB2, SCD
